Paper: PMC10025988 (part 3 of 3)
Gene lists read by software from the paper's tables and supplementary files (Rummagene). Names were converted to human gene symbols, whatever the organism studied; row order is not kept.

Column: mmc4.xlsx-hvCAS_VS_hvCOC-Unnamed_1
Genes (451): AAMDC AASDHPPT ACAT1 ACAT2 ACOT13 ACTA2 ADAMTS6 ADAMTS9 ADI1 AFDN AHCY AIMP1 AK1 ALCAM ALDH2 ALDH7A1 ALKBH7 AMZ2 ANAPC13 ANXA1 ANXA2 ANXA3 APEX1 APOE ARHGAP29 ARL3 ASCC3 ASNS ATF4 ATP5F1A ATP5F1B ATP5F1C ATP5F1D ATP5F1E ATP5IF1 ATP5MC1 ATP5MC2 ATP5MC3 ATP5ME ATP5MF ATP5MG ATP5MJ ATP5MK ATP5PB ATP5PD ATP5PF ATP5PO ATRX BASP1 BEX1 BEX2 BEX3 BORCS7 BTF3 BUD23 C11orf58 C1orf198 C22orf39 CAVIN1 CAVIN3 CCDC28B CCDC34 CCN2 CCT2 CCT3 CCT6A CD24 CDC42EP3 CDK6 CELF2 CHCHD6 CHLSN CIBAR1 CIRBP CLU COG5 COL3A1 COL4A5 COL4A6 COL5A2 COMMD8 COPS9 CPNE5 CRABP2 CRIP1 CSRP2 CYB5A CYBA DAAM1 DECR1 DKK3 DLC1 DMAC1 DMAC2 EEF1B2 EIF2AK4 EIF3A EIF3E EIF3F EIF3G EIF3H EIF3L EIF4EBP1 ELOB ELOC EMP2 ERGIC3 ETFRF1 EWSR1 FAAP20 FAM229B FBH1 FBXO17 FERMT1 FGF12 FGF13 FKBP3 FN1 FNDC5 FOXO1 FSTL1 FZD1 G3BP1 GCSH GJA1 GPX1 GPX8 GTF3C6 GUCY1A2 GYG1 H4C3 HEBP1 HERPUD1 HEY2 HIF1A HIKESHI HINT1 HINT2 HMCES HMGB1 HMGB3 HMGCS1 HMGN1 HMGN2 HMGN3 HNRNPA1 HNRNPAB HNRNPC HOPX HPF1 HSD17B10 HSPB3 HSPH1 ID2 IDH1 IFI6 IFIT1 IGF2 IGFBP3 IGFBP4 IGFBP5 IMPDH2 ISCU ISG15 ITGAE JPT1 JUP KARS1 KCNH2 KCTD12 KDELR2 KHDRBS1 KIF21A KRT10 LAD1 LAGE3 LAMA2 LARP6 LDB3 LEFTY2 LGR4 LIMS2 LMOD1 LOXL1 LRATD2 LRPAP1 LSM5 LYRM1 LYRM4 MAGED1 MAGED2 MARCHF11 MARCKS MARCKSL1 MATN2 MCRIP1 MCRIP2 MDK MESD MEST METTL26 METTL5 MFAP4 MGP MGST1 MIMS2 MMP24OS MOXD1 MRPL19 MRPL3 MRPL51 MRPS33 MSMO1 MTCH1 MTHFD2 MTLN MTSS1 MTUS2 MYL6B MYL7 MYL9 NAA10 NACA NAP1L3 NAV1 NAXE NBDY NBEAL1 NDUFAF8 NECTIN2 NENF NFU1 NICOL1 NIPSNAP2 NME1 NONO NOP53 NPC2 NUCB2 NUCKS1 NUDT16L1 NUDT21 NUTF2 ODC1 OXA1L PABPC1 PAXX PBX1 PCBP2 PCCB PDCD2 PDE4B PEG10 PERP PFDN4 PFN2 PGAM2 PHGDH PHLDB2 PHPT1 PIP4P2 PKP2 PLCXD3 PLK2 PMF1 POLE4 POLR1D POLR2F POLR2G POLR2L PON2 POP5 PPA1 PPIA PPIG PPIL1 PPP1CA PPP1R14A PPP1R1A PRDX1 PRICKLE1 PRPF40A PRSS23 PRXL2A PSAT1 PSENEN PSMD10 PSMD4 PSPH PTN PTPA PTPRK PTTG1 QPRT RAB5IF RACK1 RAMAC RBBP4 RBM20 RBM3 RBMX2 RBP1 REX1BD RHOD RNF207 RPL10A RPL11 RPL12 RPL13 RPL13A RPL15 RPL18A RPL19 RPL21 RPL22 RPL22L1 RPL23 RPL23A RPL24 RPL27 RPL27A RPL28 RPL29 RPL30 RPL31 RPL32 RPL35A RPL37 RPL38 RPL39 RPL39L RPL4 RPL5 RPL6 RPL7 RPL7A RPL9 RPLP0 RPLP2 RPS11 RPS12 RPS13 RPS14 RPS17 RPS18 RPS19 RPS2 RPS20 RPS23 RPS25 RPS26 RPS27 RPS27A RPS27L RPS29 RPS3 RPS3A RPS4X RPS5 RPS6 RPS8 RPS9 RPSA RRP15 RSL1D1 RSU1 RTF2 RTL8A RTL8B RTL8C RTRAF S100A8 SAE1 SELENOF SELENOH SELENOK SELENOM SELENOS SELENOT SELENOW SEPTIN11 SESN3 SFRP1 SH3BGR SH3BGRL SIPA1L1 SKA2 SLC25A6 SLC26A2 SLC2A4RG SLC5A1 SMARCE1 SMIM26 SMIM30 SNCA SNRPD2 SNRPE SNRPF SPARC SREK1IP1 SRP14 SSB SSR3 STK26 STMN1 STMP1 STRIP2 SVIP SYNGR2 TACC2 TAF9B TAGLN TCEAL9 TECR TGM2 TJP1 TM7SF2 TMA7 TMEM126A TMEM160 TMSB4X TP53I3 TPM2 TRAPPC2L TRIAP1 TRIR TRMT112 TSC22D2 TSC22D3 TSEN15 TXN UBE2E1 UBE2E2 UCHL1 UFD1 UPF3B UQCRHL UROD VCAM1 VCAN VSTM2L WWTR1 XRCC4 YARS1 ZC3H15 ZCRB1 ZMAT3 ZNF106 ZNF428 ZNF622 ZNF90

Column: mmc4.xlsx-hvCOC_VS_hvCAS-Unnamed_1
Genes (2293): A2M A4GALT AAK1 ABCA2 ABCA3 ABCA5 ABCA7 ABCB4 ABCC5 ABCC9 ABHD12 ABHD14B ABHD17B ABHD18 ABHD2 ABHD5 ABL1 ABLIM1 ABRAXAS2 ABTB1 ABTB2 ACADS ACADVL ACAP1 ACAP3 ACER3 ACOT2 ACOX2 ACSL1 ACSS2 ACTN4 ACVR1B ACVR2B ADAM10 ADAM17 ADAM19 ADAM9 ADAMTS1 ADAMTS7 ADAMTSL1 ADAMTSL4 ADAMTSL5 ADCK2 ADCY1 ADCY6 ADCY9 ADD2 ADGRG6 ADGRL1 ADGRV1 ADM ADPGK ADPRS ADSS1 AEBP2 AFAP1L1 AFDN AFF1 AFTPH AGAP1 AGAP3 AGL AGO1 AGO2 AGO4 AGPAT2 AGPAT4 AGPAT5 AGTPBP1 AHCYL1 AHNAK2 AIFM2 AK2 AK4 AKAP10 AKAP11 AKAP13 AKAP8 AKT1 AKT3 ALDOC ALKBH5 ALPK2 ALPK3 AMD1 AMDHD2 AMN1 AMPD2 ANGPT1 ANK2 ANKH ANKHD1 ANKRA2 ANKRD1 ANKRD10 ANKRD12 ANKRD13A ANKRD36C ANKRD37 ANKRD49 ANKRD52 ANKRD9 ANKZF1 ANO6 ANP32E ANXA11 AP1G2 AP3S2 AP4E1 AP4S1 APOBEC2 APOL2 AQP1 ARAP1 ARB2A ARF3 ARFGAP1 ARFGEF2 ARG2 ARHGAP12 ARHGAP42 ARHGAP44 ARHGEF1 ARHGEF10L ARHGEF12 ARHGEF2 ARHGEF25 ARHGEF37 ARID1B ARID3B ARID5A ARID5B ARIH1 ARK2C ARK2N ARL10 ARL4D ARL8A ARLN ARMC9 ARMH4 ARRDC3 ARSD ARSG ARVCF ASAH1 ASAP1 ASAP2 ASB2 ASB6 ASL ASPG ASPH ASPNAT ASXL2 ATF2 ATF3 ATF7 ATG2A ATG4C ATN1 ATP11A ATP11B ATP1A1 ATP1B1 ATP2B1 ATP2B4 ATP2C1 ATP5F1A ATP5F1B ATP5F1C ATP5F1D ATP5F1E ATP5IF1 ATP5MC1 ATP5MC2 ATP5MC3 ATP5ME ATP5MF ATP5MG ATP5MJ ATP5MK ATP5PB ATP5PD ATP5PF ATP5PO ATP7A ATRN ATXN7L3 AUH AURKA AUTS2 AXIN1 AXL B3GALT4 B3GAT3 B3GNT2 B3GNT7 B4GALNT3 B4GALT1 B4GALT3 B4GALT5 B4GALT7 B4GAT1 BABAM2 BACE1 BACH2 BAG5 BAIAP2 BAP1 BBS9 BCAR1 BCL10 BCL2L2 BCL3 BCL6 BCL7A BCL9L BCO2 BCOR BEND5 BEX3 BHLHE40 BICC1 BIN3 BLTP1 BLTP2 BMF BMI1 BMP2K BMP5 BMP7 BMPR1A BNIP3 BNIP3L BPGM BRD3OS BRPF3 BRWD3 BSPRY BST2 BTAF1 BTBD1 BTBD2 BTG1 BTG2 BUD23 C10orf88 C11orf24 C11orf68 C11orf71 C11orf96 C12orf75 C14orf132 C14orf180 C16orf86 C17orf58 C17orf75 C18orf32 C19orf25 C19orf33 C19orf81 C1GALT1 C1RL C1orf105 C1orf21 C1orf56 C20orf96 C21orf91 C2orf68 C3orf18 C5orf63 C8orf58 CA11 CAB39 CABIN1 CACNA1H CACNA2D1 CACNB1 CADM4 CALCOCO1 CAMK2B CAMSAP2 CAMTA2 CANT1 CANX CAPG CAPN10 CARD19 CARHSP1 CASP9 CASQ1 CAV1 CAV2 CAVIN1 CAVIN3 CAVIN4 CCBE1 CCDC117 CCDC141 CCDC186 CCDC22 CCDC3 CCDC32 CCDC47 CCDC57 CCDC69 CCDC71L CCDC82 CCDC85B CCDC93 CCDC9B CCHCR1 CCM2 CCN1 CCNDBP1 CCNG2 CCNQ CCNY CCPG1 CCR10 CCZ1 CCZ1B CD164 CD2AP CD44 CD47 CD55 CD63 CD81 CD9 CDADC1 CDC42SE1 CDCA4 CDH11 CDIN1 CDK13 CDK18 CDK19 CDK2 CDK2AP1 CDK2AP2 CDK7 CDK8 CDKN2AIP CDKN2D CEBPD CECR2 CEND1 CENPB CENPX CEP120 CEP250 CEP350 CEP43 CEP44 CEP85L CEP95 CERK CERS2 CERS5 CERT1 CFAP298 CHD1 CHMP4C CHMP7 CHPF CHPF2 CHPT1 CHRM2 CHST11 CHST12 CHSY1 CIB2 CIC CILK1 CISH CITED4 CKM CKMT2 CLDN12 CLDND1 CLGN CLIC1 CLIC5 CLK3 CLP1 CLPB CLPTM1L CLYBL CMIP CMTM3 CMTM4 CMYA5 CNOT12 CNOT9 CNPY3 CNST CNTNAP1 COG3 COL1A2 COL21A1 COL5A1 COL6A2 COL7A1 COLGALT1 COMTD1 COP1 COPS9 COQ10A COQ10B COQ8A COQ8B CORO7 COX17 COX6A2 COX7A1 CPEB4 CPOX CPQ CPT1A CPTP CRACR2B CREB3L4 CREB5 CREBRF CREBZF CRKL CRLF3 CRPPA CRYAB CRYBG3 CSDC2 CSF1 CSK CSNK1G2 CSNK2A2 CSRNP1 CSRNP2 CSRP1 CSRP3 CTDP1 CTDSP1 CTF1 CTNNBL1 CTNND2 CTSA CTSB CTSZ CTU1 CYB5R1 CYB5R4 CYBC1 CYLD CYREN CYRIB CYSTM1 DAB2IP DACT1 DAP DARS1 DCAF15 DCHS1 DCLRE1C DCUN1D2 DDAH1 DDHD2 DDI2 DDIT4 DDR1 DDT DDX19A DDX28 DDX3X DDX41 DDX59 DDX60L DEDD2 DELE1 DENND4B DENND4C DENND5A DEPP1 DERA DES DGAT1 DGCR6 DGKD DGKI DHRS13 DHX16 DHX32 DHX40 DHX8 DIAPH1 DIP2B DIP2C DIRAS1 DLG5 DLGAP4 DMAC1 DMAC2 DMPK DMXL1 DNAAF5 DNAJA4 DNAJB4 DNAJB5 DNAJC25 DNM2 DOCK1 DOCK7 DOCK9 DOK7 DOT1L DPAGT1 DPH7 DPM3 DPP9 DPY19L1 DPYSL2 DPYSL3 DPYSL4 DRC8 DSC2 DSG2 DST DTNA DTX3L DUS3L DUSP1 DUSP16 DUSP22 DUSP23 DUSP3 DUSP6 DUSP7 DVL1 DYNC2I1 DYRK1A DYRK1B DYRK2 DYSF E2F8 ECE1 ECH1 ECPAS EDEM2 EDEM3 EED EEF1A2 EEF1AKMT2 EEF1AKMT4 EEF1G EEIG1 EFCAB14 EFHC1 EFHD2 EFL1 EFNA1 EFNA4 EFNB1 EFR3A EGFL7 EGLN1 EGLN3 EGR1 EHBP1L1 EHD4 EIF4E3 ELF3 ELK1 ELL2 ELMOD2 ELOB ELOC ELOVL1 ELOVL6 ELP1 EMC10 EMC9 EML1 EML2 ENDOG ENGASE ENO1 ENO2 ENPP4 ENTPD4 ENTR1 EOGT EOLA1 EP300 EPB41 EPC2 EPG5 EPHA2 EPHA4 EPHB3 EPM2A EPS8L2 ERBB3 ERBIN ERCC3 ERF ERICH1 ERO1A ESCO1 ESRRA ESRRG ESYT1 ESYT2 ETFDH ETFRF1 ETS2 ETV1 ETV5 ETV6 EVA1B EVI5L EXD2 EXD3 EXT1 EXTL3 F12 F3 FABP3 FABP5 FADS3 FAM131A FAM149B1 FAM162A FAM168A FAM171A2 FAM174A FAM219A FAM222A FAM241B FAM43A FAM78A FAM89A FAM89B FAM91A1 FASTKD5 FBH1 FBN2 FBRSL1 FBXL3 FBXL4 FBXL8 FBXO2 FBXO32 FBXO33 FBXO34 FBXO42 FBXO44 FBXO46 FBXO8 FBXW5 FCHO2 FEM1B FEM1C FER FGF11 FGF18 FGF7 FGFRL1 FHIP1B FHIP2A FHL2 FHL3 FITM2 FKBP15 FKBP1B FLCN FLII FLYWCH1 FMC1 FMNL2 FNDC10 FNDC3B FNDC4 FNIP2 FNTB FOS FOSB FOSL2 FOXJ2 FOXN3 FOXO3 FOXP4 FRAT2 FRMD8 FRYL FSIP2 FSTL3 FTL FUNDC2 FUOM FURIN FXR2 FXYD1 FYCO1 FZD2 FZD3 FZD8 FZR1 GABARAP GABARAPL1 GADD45B GADD45G GAK GALC GALE GALK1 GALK2 GALNS GALNT7 GAPDH GAS2L1 GAS6 GAS7 GATA4 GATA5 GATD1 GATD3 GBA2 GBE1 GCLM GDF11 GDI1 GEMIN8 GFOD1 GGA2 GGA3 GGT7 GIGYF1 GIT1 GJA3 GLI4 GLIS2 GLS GLUL GM2A GMCL1 GMPPB GNA12 GNA13 GNAI3 GNAS GNG11 GOLGA8A GOLGA8B GOLIM4 GON7 GORASP1 GPAT3 GPAT4 GPC1 GPI GPR107 GPR108 GPR137 GPR137B GPR146 GPR155 GPRC5B GPRC5C GPS2 GPSM1 GPT2 GRAMD1A GRAMD1B GRAMD2B GRAMD4 GRB10 GRK2 GRK4 GRK6 GRPEL1 GSDMD GSK3A GSN GSTO1 GSTT2B GTF2A1 GTF2IRD2B GTF3C4 GTPBP2 GTPBP3 GUCD1 GUSB GYS1 GZF1 H1-0 H1-10 H1-2 H4C8 H6PD HACE1 HAGH HAGHL HARS2 HAUS6 HBP1 HCN1 HDAC11 HDAC7 HDAC9 HDDC3 HDGFL2 HDGFL3 HDHD3 HDHD5 HEATR5B HECA HECTD3 HEG1 HELZ HERC3 HERC4 HEXD HIBCH HIF3A HILPDA HINFP HIPK3 HIVEP1 HIVEP2 HK1 HK2 HLA-A HLA-B HLA-C HLA-DPB1 HLA-E HMG20B HMGCLL1 HMOX2 HNRNPH2 HOMER1 HOMER3 HOOK1 HOOK2 HOXB3 HPF1 HPRT1 HPS6 HRC HS2ST1 HSD11B1L HSD17B11 HSF1 HSP90B1 HSPA13 HSPB2 HSPB6 HSPB7 HSPG2 HTATIP2 HTRA2 HTT HYOU1 IAH1 ICA1 ICAM4 ICE1 IDH3A IDS IER2 IER3 IER5 IER5L IFFO1 IFI35 IFITM2 IFITM3 IFNAR1 IFNAR2 IFNGR1 IFRD1 IGF1R IGFBP2 IGFBP6 IGHMBP2 IGSF3 IKBKB IKBKG IKZF4 IL13RA1 IL17RC IL1RAP IL6ST ILRUN IMPDH1 INF2 ING1 INHA INO80D INPP1 INPP4A INPP4B INPP5F INPP5J INPP5K INSIG2 INSR INTS11 INTS13 INTS2 INTS5 INTS6 INTS6L IP6K1 IQGAP1 IQSEC1 IRAK1 IRF1 IRS1 IRS2 IRX3 IRX5 ITGA3 ITGA5 ITGA7 ITGAV ITM2C ITPKB ITPRIP ITPRIPL2 JAG1 JAG2 JARID2 JMJD6 JOSD2 JPH2 JPT2 JUN JUNB JUND KALRN KANSL1 KATNAL1 KBTBD2 KBTBD4 KCNJ12 KCNMB4 KCNN2 KCNQ1 KCTD11 KCTD17 KCTD18 KCTD6 KCTD9 KDM3A KDM4B KDM6B KDM7A KDSR KHDC4 KHNYN KIAA1191 KIAA1671 KIAA1958 KIAA2013 KIF1A KIF9 KIFAP3 KIFC2 KLC2 KLF10 KLF11 KLF16 KLF2 KLF7 KLHDC4 KLHDC9 KLHL13 KLHL14 KLHL3 KLHL31 KLHL36 KLHL4 KMT2D KMT2E KMT5A KNSTRN KRABD3 KRT19 KSR1 KYAT3 L3MBTL4 LAMA4 LAMB2 LARGE1 LBH LCLAT1 LCOR LDHA LDLR LDLRAD4 LDLRAP1 LEMD2 LEMD3 LENG8 LGALS1 LGALS8 LHFPL6 LIFR LIG4 LIMD1 LIMK1 LIN7B LIN7C LITAF LLGL2 LMBR1L LMBRD2 LMCD1 LMOD2 LMOD3 LMTK2 LNPK LONP1 LONRF1 LOXL2 LOXL4 LPCAT1 LPGAT1 LPIN2 LPIN3 LRCH1 LRCH2 LRCH4 LRFN4 LRIG1 LRP10 LRP12 LRP5 LRRC10 LRRC2 LRRC23 LRRC28 LRRC58 LRRC75A LRRC8A LRRC8C LRRFIP1 LRRN4 LRWD1 LTN1 LUM LURAP1 LYAR LYN LYSMD1 LYSMD3 LZTFL1 LZTR1 MACO1 MACROD1 MAD2L1BP MADD MAF MAFF MAFG MAFK MAIP1 MALT1 MAN1A1 MAN1C1 MAN2C1 MAOB MAP2K1 MAP2K3 MAP2K5 MAP3K1 MAP3K11 MAP3K20 MAP4K5 MAPK4 MAPK7 MAPK8IP3 MAPKAPK5 MAPRE3 MARCHF3 MARCHF6 MARCHF9 MARF1 MARK4 MASP1 MAST4 MATCAP1 MBD2 MBNL1 MBNL2 MBTPS2 MCL1 MCMBP MCOLN1 MCRIP1 MCRIP2 MCRS1 MDFIC MDP1 MED16 MED24 MED9 MEF2C MEF2D MEGF8 MEMO1 MESD MESP1 MET METRNL METTL25B METTL26 METTL6 MEX3C MFGE8 MFN2 MFSD12 MFSD6 MGAT4B MGRN1 MGST3 MIA2 MIB1 MICA MICAL3 MICALL1 MID1 MIDEAS MIEF2 MIER2 MIF MIGA1 MIGA2 MIIP MIMS1 MINDY1 MINDY2 MINDY3 MINK1 MIPEP MIS12 MLIP MLLT6 MLYCD MMD MMP24OS MNT MOB2 MOB3A MOGS MON1B MON2 MOSMO MOSPD1 MPC1 MPP2 MPP7 MRM3 MRNIP MROH1 MRPL17 MRPL30 MRPL53 MRPL58 MRPS6 MSH6 MT-ATP8 MT-ND4L MT-ND5 MT-ND6 MT1E MT1F MT1X MT2A MT3 MTCL2 MTERF3 MTFP1 MTFR1 MTLN MTMR14 MTMR3 MTMR6 MTR MTREX MTRF1L MTURN MTUS1 MTX3 MVP MXI1 MXRA7 MXRA8 MYCBP MYH7 MYH9 MYL2 MYO18B MYO19 MYO1B MYO1D MYO5A MYO6 MYO9A MYO9B MZF1 NAA60 NAA80 NACC2 NADK2 NADSYN1 NAGLU NAMPT NAPB NAPG NARF NATD1 NAXE NBDY NBEA NBEAL2 NCALD NCAM1 NCKIPSD NDEL1 NDRG2 NDRG4 NDUFA13 NDUFA7 NDUFS2 NEBL NECAB3 NECTIN2 NEDD1 NEDD4L NEFL NEIL1 NEIL2 NEK6 NEK7 NELFB NES NEURL2 NF1 NFATC2 NFATC4 NFIL3 NFKB2 NFKBIE NFKBIZ NGRN NHERF2 NHLRC2 NIBAN2 NIPA1 NIPAL3 NIPSNAP2 NIPSNAP3A NLK NLRP1 NLRX1 NMB NME2 NMRK1 NMT1 NOC4L NOD1 NOL12 NOL3 NOMO1 NOP53 NPEPPS NPPA NPPB NPTN NPTXR NQO1 NQO2 NR1H2 NR2C2 NR2F6 NR4A1 NR4A3 NRP1 NRSN2 NRTN NSD2 NSD3 NSMCE3 NSMF NT5C2 NT5M NTAQ1 NTF4 NUCB1 NUDCD1 NUDCD3 NUDT18 NUDT22 NUDT4 NUDT8 NUP153 NUP210 OAT OBSL1 OCEL1 ODAM ODR4 OGA OGFR OPLAH OPTN ORAI2 OSBPL11 OSBPL2 OSBPL8 OSGIN2 OTUD1 OTUD4 OTUD7B OTULIN P2RX1 P3H2 P4HA1 P4HA2 P4HTM PACS1 PACSIN2 PAG1 PALM PAN2 PANK1 PANK3 PANK4 PANX1 PARP12 PARP14 PARP6 PARP9 PATJ PATL1 PBXIP1 PCDHB10 PCDHB2 PCDHGA10 PCGF3 PCGF5 PCMTD1 PCNT PCNX1 PCNX4 PCOLCE PDCD10 PDE12 PDGFA PDK1 PDK3 PDLIM3 PDP1 PDPN PDS5B PDZD8 PEA15 PER1 PET117 PEX3 PEX6 PFKFB3 PFKL PFKP PGAM1 PGAP6 PGBD1 PGK1 PGM1 PGM2 PGM2L1 PGS1 PHC2 PHF1 PHF10 PHF13 PHF19 PHF3 PHKG2 PHLDA1 PHTF1 PHYHD1 PHYKPL PI4KA PIAS2 PICALM PICK1 PIEZO1 PIGN PIGQ PIH1D1 PIK3C3 PIK3IP1 PIM1 PIM3 PIP4K2A PIP4K2C PIP4P1 PIP4P2 PIP5K1C PITPNC1 PITPNM1 PKD1 PKDCC PKM PKNOX1 PKP4 PLA2G15 PLAAT1 PLAAT3 PLAG1 PLAGL1 PLBD2 PLCB1 PLCB4 PLCL1 PLCL2 PLEC PLEKHA2 PLEKHA4 PLEKHA5 PLEKHA7 PLEKHA8 PLEKHM2 PLEKHO1 PLIN2 PLIN3 PLN PLOD1 PLOD2 PLOD3 PLP2 PLPBP PLPP7 PLXNA2 PLXNA3 PLXNA4 PM20D2 PMP22 PNCK PNP PNPLA6 PNPLA8 PNRC1 POC1B POFUT2 POFUT4 POLD4 POLG POLG2 POLL POLR2H POLR2M POLR3F POM121 POM121C POMT2 POPDC1 POPDC3 POU2F2 PPAN PPARA PPARD PPARGC1A PPARGC1B PPFIA3 PPFIA4 PPM1K PPME1 PPP1R12C PPP1R13L PPP1R14B PPP1R14C PPP1R15A PPP1R15B PPP1R18 PPP1R21 PPP1R26 PPP1R35 PPP1R37 PPP1R3C PPP1R3E PPP1R3F PPP1R9B PPP2R2D PPP2R3A PPP2R5B PPP3CC PPT2 PRDM2 PRDM4 PRDX2 PREB PRELID2 PREP PRH1 PRKAA2 PRKAR2B PRKCZ PRNP PROB1 PROS1 PRPF40B PRR15 PRR7 PRRG3 PRUNE1 PSD PSEN1 PSEN2 PSKH1 PSMA6 PSMB10 PSMB8 PTAR1 PTBP1 PTBP3 PTGDS PTGR3 PTH1R PTK7 PTMS PTP4A3 PTPA PTPN18 PTPN4 PTPN9 PTPRA PTPRE PTPRF PTPRU PTTG1IP PUS3 PVR PWWP2B PXDC1 PXN PYGL PYGM QSOX1 R3HCC1L R3HDM2 RAB11FIP3 RAB11FIP5 RAB12 RAB20 RAB21 RAB22A RAB27A RAB28 RAB29 RAB2B RAB35 RAB3A RAB3GAP1 RAB5IF RAB6A RAB6B RAB7A RAB8B RAB9A RABEP2 RABGGTA RABL2B RACK1 RAI1 RALB RALGAPA2 RALGDS RAMAC RAMP1 RANBP6 RANGAP1 RAP1B RAP2A RAP2B RAPGEF4 RASL10B RASSF1 RASSF5 RASSF8 RAVER2 RBAK RBAK-RBAKDN RBBP5 RBFOX1 RBKS RBM48 RBPJ RBPMS2 RCAN1 RCCD1 RCE1 RCOR2 RCSD1 REEP6 REL RELA RETREG1 RETREG2 RETREG3 REX1BD RFC2 RFC4 RFX1 RGL2 RGS14 RGS3 RHOBTB2 RHOBTB3 RHOF RIC8B RICTOR RIF1 RIMKLA RIMS3 RIPOR1 RITA1 RLF RMP64 RNF103 RNF113A RNF123 RNF126 RNF13 RNF145 RNF149 RNF168 RNF185 RNF19B RNF208 RNF213 RNF217 RNF24 RNF44 RNMT RNPC3 ROCK2 ROR2 RORA RPP21 RPP25 RPS6KA4 RPS6KC1 RRAD RRAGA RRAGD RRAS RRBP1 RRP12 RSBN1 RSPH3 RSRP1 RTF2 RTL6 RTL8A RTL8B RTL8C RTN2 RTRAF RUBCN RUNDC1 RWDD2A RXRG RXYLT1 RYBP S100A11 S100A16 S100A4 S100A6 SACS SAMD1 SAMD4A SAMTOR SAP30 SARAF SATB1 SAV1 SBF1 SBNO2 SCAMP4 SCARB1 SCARB2 SCD SCHIP1 SCMH1 SCN5A SCRN1 SCX SDC2 SDC3 SDC4 SDE2 SDHAF1 SDK2 SEC22A SEC23B SEC24A SEC61G SEL1L SELENOF SELENOH SELENOK SELENOM SELENON SELENOO SELENOP SELENOS SELENOT SELENOW SEM1 SEMA4B SEMA4C SEMA6D SENP5 SEPHS2 SERGEF SERINC2 SERP2 SERPINB1 SERPINB6 SERPINF1 SERPINI1 SERTAD1 SERTAD2 SETBP1 SETD3 SF3A2 SFT2D2 SFT2D3 SFXN3 SGCB SGIP1 SH3BGRL3 SH3BP2 SH3BP5L SH3GLB1 SH3RF1 SH3RF2 SHC1 SHC2 SHLD2 SIAH2 SIDT2 SIK2 SIK3 SINHCAF SIRPA SIRT1 SIRT2 SIRT5 SKI SLC11A2 SLC12A7 SLC15A4 SLC16A1 SLC16A3 SLC17A5 SLC1A4 SLC20A2 SLC22A23 SLC25A19 SLC25A20 SLC25A23 SLC25A28 SLC25A36 SLC25A37 SLC25A4 SLC25A40 SLC25A42 SLC25A45 SLC26A11 SLC26A6 SLC27A1 SLC27A4 SLC2A1 SLC2A3 SLC30A1 SLC30A6 SLC30A7 SLC31A1 SLC33A1 SLC35B2 SLC35E1 SLC35E4 SLC35F1 SLC35F6 SLC36A4 SLC37A3 SLC38A10 SLC38A2 SLC38A7 SLC38A8 SLC39A1 SLC39A13 SLC39A14 SLC39A6 SLC39A8 SLC39A9 SLC44A1 SLC49A4 SLC4A2 SLC4A3 SLC5A3 SLC5A6 SLC66A1 SLC67A1 SLC6A8 SLC7A1 SLC7A2 SLC8A1 SLC9A6 SLC9B2 SLCO3A1 SLIT2 SLMAP SMAD7 SMARCAL1 SMC2 SMCO4 SMIM26 SMIM29 SMIM3 SMIM30 SMPD4 SMS SMTN SMTNL2 SMURF1 SMURF2 SMYD4 SNAP25 SNX11 SNX13 SNX16 SNX18 SNX25 SOAT1 SOCS3 SOCS4 SOD3 SORBS1 SORCS3 SOS1 SOX11 SOX12 SPART SPCS3 SPEN SPIRE1 SPOCK1 SPRED1 SPRING1 SPRY1 SPRYD3 SPTB SPTLC1 SPTLC2 SRD5A3 SREBF1 SREBF2 SRGAP1 SRGAP2B ST3GAL1 ST3GAL4 ST3GAL6 ST6GAL1 STAMBP STARD10 STAT4 STAT5B STAT6 STBD1 STC2 STING1 STK11 STK16 STK17A STK3 STK35 STK40 STMP1 STN1 STOM STRIP1 STUM STX12 STX3 STXBP1 STXBP2 STYXL1 SUCO SUN1 SUN2 SUPV3L1 SURF6 SUSD6 SV2C SYMPK SYN1 SYNE1 SYNGAP1 SYNGR1 SYNGR3 SYNJ2 SYNM SYNPO SYPL2 SYS1 SYT11 SYT7 SYTL5 TACC1 TAF13 TAF1B TAF6L TAGLN2 TANGO2 TAP1 TAPBP TAPT1 TARS2 TATDN3 TBC1D10B TBC1D14 TBC1D15 TBC1D22A TBC1D4 TBC1D8B TBC1D9B TBK1 TCAP TCEAL9 TCTA TDRD3 TEN1 TENT2 TENT4A TENT4B TESC TESK1 TET1 TET2 TET3 TEX2 TEX264 TEX30 TFE3 TFEB TFPI2 TFRC TGFB1 TGFBR1 TGFBR3 THAP12 THAP3 THBS1 THSD4 TIAM2 TIMM29 TIMP1 TIMP3 TINAGL1 TINF2 TJAP1 TKT TLCD3A TLCD4 TLCD5 TLE2 TLNRD1 TM9SF3 TMBIM1 TMC6 TMED7 TMEM107 TMEM109 TMEM116 TMEM120B TMEM123 TMEM127 TMEM132A TMEM135 TMEM143 TMEM144 TMEM161A TMEM163 TMEM164 TMEM170A TMEM176B TMEM181 TMEM184B TMEM184C TMEM185A TMEM200C TMEM214 TMEM234 TMEM250 TMEM39A TMEM40 TMEM41A TMEM43 TMEM45A TMEM47 TMEM51 TMEM63B TMEM65 TMEM67 TMEM91 TMEM94 TMF1 TMOD3 TMTC1 TMX4 TNFAIP1 TNFRSF10B TNFRSF12A TNFRSF1A TNFRSF21 TNFSF12 TNIP1 TNK2 TNKS2 TNNI3 TNRC18 TNS1 TOGARAM1 TOM1 TOP3B TOPBP1 TOR4A TOX TP53I11 TPBG TPD52 TPI1 TPRG1L TPRN TPST2 TRADD TRAF2 TRAK2 TRAM2 TRAPPC2B TRAPPC8 TRAPPC9 TRDN TRIB1 TRIM11 TRIM47 TRIM52 TRIM54 TRIM69 TRIM8 TRIM9 TRIO TRIOBP TRIQK TRIR TRIT1 TRMT10B TRMT11 TRMT9B TRNP1 TRPC1 TRPM4 TRPM7 TSC1 TSC22D1 TSHZ1 TSHZ2 TSPAN13 TSPAN18 TSPAN2 TSPAN4 TSTD2 TTBK2 TTC21B TTC33 TTLL12 TTLL7 TTYH3 TUBA4A TUBB4B TUBD1 TUBE1 TULP3 TUT4 TVP23B TXLNB TXNDC11 TXNDC15 TXNIP TYK2 TYMP TYRO3 TZMP1 U2AF1L4 UAP1 UAP1L1 UBA2 UBALD1 UBALD2 UBAP2 UBE2QL1 UBE2S UBE3B UBL3 UBQLN4 UBR5 UBR7 UCP2 UFD1 UGCG UGGT1 UGGT2 UHRF2 ULK1 UNC13D UNKL UPP1 USP12 USP18 USP2 USP25 USP3 USP31 USP32 USP36 USP37 USP4 USP53 USP6NL USP7 UTP11 UVSSA VAMP2 VAMP4 VAMP5 VAMP8 VASH1 VCPIP1 VEGFA VEGFB VIRMA VKORC1 VLDLR VMP1 VPS26C VPS35L VPS37D VPS8 VTI1A VWA1 VWA5A VWA8 VWC2 WASF3 WASHC1 WASHC2A WASHC2C WASHC3 WASHC4 WASHC5 WBP2 WDFY2 WDR24 WDR25 WDR26 WDR44 WDR45 WDR54 WDR55 WDR73 WDTC1 WEE1 WFS1 WIPI1 WNT11 WNT5B WRNIP1 WSB1 WSB2 WWC2 XIRP1 XKR6 XPO6 XPR1 XYLT2 YBX3 YDJC YEATS2 YES1 YJU2B YPEL1 YPEL3 YRDC YWHAQ ZBED1 ZBTB1 ZBTB10 ZBTB17 ZBTB20 ZBTB22 ZBTB25 ZBTB38 ZBTB4 ZBTB41 ZBTB42 ZBTB48 ZBTB7A ZBTB7B ZC3H12C ZCCHC14 ZCCHC24 ZDBF2 ZDHHC13 ZDHHC14 ZDHHC17 ZDHHC20 ZDHHC7 ZDHHC8 ZDHHC9 ZER1 ZFP36 ZFPM1 ZFYVE19 ZFYVE27 ZFYVE9 ZKSCAN8 ZMAT1 ZMIZ1 ZMIZ2 ZMYM6 ZMYND19 ZNF141 ZNF160 ZNF181 ZNF205 ZNF219 ZNF224 ZNF248 ZNF276 ZNF281 ZNF292 ZNF358 ZNF382 ZNF384 ZNF395 ZNF44 ZNF470 ZNF514 ZNF516 ZNF524 ZNF529 ZNF576 ZNF579 ZNF584 ZNF592 ZNF654 ZNF672 ZNF703 ZNF747 ZNF770 ZNF777 ZNF787 ZNF791 ZNF800 ZNF84 ZNF853 ZNF91 ZNFX1 ZNG1A ZNG1B ZNG1E ZNRF2 ZRANB1 ZSCAN30 ZSCAN9 ZSWIM8 ZXDC

Column: mmc4.xlsx-hvCTS_VS_hvCOC-Unnamed_1
Genes (199): ABCA1 ABCA7 ACSF2 ACSL3 ADAMTS6 ADAMTSL4 ADCY5 AGT AHNAK2 AKAP1 ALCAM ALDOC AMHR2 APCDD1 APLP2 APOE AQP1 ATP1B2 ATP5F1A ATP5F1D ATP5F1E ATP5MC1 ATP5MC2 ATP5MC3 ATP5ME ATP5MG ATP5MJ ATP5PF ATP5PO ATRX B2M BEX3 BST2 BTG2 C1QTNF4 C7 CASP9 CBR1 CCBE1 CCDC28B CITED4 CLIC4 CLU COL11A2 COL1A1 COL3A1 COL4A2 COX6C COX7A1 COX7B CPNE3 CRABP2 CRIP1 CS CSRP2 CYB5A CYBA DACT1 DDIT4 DHRS3 DSP DYNC2I1 EFHD2 EGR1 EIF3A ELF3 EZR FABP5 FAM162A FBXO2 FGF12 FITM1 FNDC5 FOS FSD2 FXR1 G3BP1 GAMT GCHFR GDF11 GJA1 GLRX GOT1 GPI GPX4 GSTM3 GSTM4 H4C3 HAND2 HCFC1R1 HEY2 HHATL HSPB8 HSPH1 IER2 IFIT1 IGFBP2 IGFBP4 IGFBP5 INAFM2 JUN JUNB KCTD12 LAMA4 LDHB LGALS3BP LOXL1 LPCAT4 LRATD2 LTBP1 MAGED1 MARCKS MB MCC MDK METRN MGAT4C MGP MMP1 MT-CO1 MT-ND1 MT-ND4 MT-ND5 MT-ND6 MT3 MTUS2 MYH6 NASP NAV1 NAV2 NDUFA3 NDUFB1 NDUFS7 NEFL NFKBIZ NTHL1 OBSCN P4HA1 PARP1 PDLIM2 PEG10 PGAM2 PHACTR1 PHPT1 PLCXD3 PLEKHA2 PLOD1 PPP1R1A PPP3CA PRDM16 PRRC2C PTTG1 PYGM QPRT RACK1 RHOQ RPL23 RSF1 RYR2 S100A4 S100A8 S100PBP SCN5A SERPINF1 SFRP1 SHROOM3 SLC27A6 SLC2A4 SLC6A6 SMARCA1 SMIM1 SMIM30 SOBP SPAG4 SPRY2 SREBF1 STK26 TCAF1 TCF7L2 TECR TECRL TFRC TGM2 TMEM120B TMEM245 TOMM20 TRIM24 TTN TYMS VCAN VEGFA VPS13D WNK1 WSB1 WWTR1 ZC3H13 ZFP36 ZMAT3 ZMIZ1

Column: mmc4.xlsx-hvCOC_VS_hvCTS-Unnamed_1
Genes (598): AATF ABCA5 ACTC1 ACTN4 ADAM19 ADAM9 ADAMTS1 ADAMTS12 ADI1 ADIPOR1 ADM ADPRHL1 AEBP1 AHNAK AIFM2 AKAP12 AKAP6 AKIRIN2 AKT3 ALDOA ANAPC15 ANGPTL4 ANK3 ANKRD1 ANTXR2 ANXA2 ANXA3 ANXA4 ANXA5 APMAP APOBEC2 AREG ARF1 ARG2 ARHGAP1 ARHGDIA ARID5A ARID5B ARL5A ARL8A ARMCX1 ARPC4 ARPC5 ARRDC3 ARVCF ASCC2 ATF3 AVEN AXL AZIN1 B3GAT3 B4GALT7 BAK1 BCL6 BCL7C BEND5 BEX1 BIN3 BMERB1 BOK BTBD6 C12orf75 C1QTNF1 C1orf105 C1orf198 C1orf50 C1orf56 C21orf91 C8orf58 CALD1 CALR CAMK1 CAMK1D CAMK2B CAPN1 CAPN2 CAV1 CAV2 CAVIN1 CAVIN3 CAVIN4 CCDC85B CCL21 CCN1 CCN2 CCZ1 CD44 CD47 CD55 CDC123 CDC42SE1 CDH11 CDIPT CDK2AP2 CEBPD CFC1 CFL2 CHMP3 CHN1 CHP1 CHRM2 CHRNA3 CLIC1 CLK1 CMSS1 CMTM3 CMYA5 CNN1 CNN3 CNOT11 CNPPD1 CORO1B COXFA4L2 CREB3 CREB5 CRELD2 CRIPTO CRYAB CSDC2 CSRP1 CYFIP1 CYTH2 DAP DAPK3 DAZAP1 DCTD DDAH2 DDR1 DDX19B DDX39A DERA DERL2 DES DGKD DGKI DLG5 DNAJA4 DNAJB11 DNAJB2 DNAJB4 DNAJB5 DNAJC3 DOT1L DPM2 DPYSL3 DR1 DSTN DTNA DUSP26 DUSP8 DYRK1A DYSF EBNA1BP2 ECE1 EFNA1 EHD1 EHD3 EI24 EIF4A1 EIF6 ELP2 ENOX2 ENTREP1 EPCAM EPSTI1 ESYT1 ETV5 EVA1B EXTL3 FAM120AOS FAM177A1 FAM219A FAM89B FARP1 FBXL3 FDPS FER FGFR1 FHL3 FIGN FKBP1A FNDC3B FNDC4 FOSL2 FSTL3 FTH1 FTL FURIN G0S2 GABRA2 GCK GFOD1 GFUS GNAI3 GNG11 GNG12 GPAT3 GPAT4 GRK6 GSTO1 GYG1 H2AC6 H2BC21 H4C8 HARS1 HBP1 HDAC5 HDAC7 HDAC9 HES1 HIVEP2 HNRNPDL HOMER1 HOMER3 HRAS HSPA5 HSPB2 HSPBP1 HYOU1 ICA1 IDI1 IER3 IFI16 IFITM2 IFNAR1 IFRD1 IFRD2 IFT57 IGFBP7 IL13RA1 IL4R IL6ST ILK IMPDH1 INHA INPP1 INSR IRAK1 IRS1 IRS2 ITGA3 ITGA7 ITGB1BP1 ITGB5 ITPKB IVNS1ABP JMJD8 JPH2 JPT2 KCNMB4 KCTD11 KCTD17 KDM7A KIFAP3 KLF6 KLF7 KLHDC3 KLHDC8B KLHL4 KLHL42 KRABD3 KRT18 KRT8 LDAF1 LDLR LEFTY2 LGALS1 LGALS3 LGALS8 LHFPL6 LITAF LMCD1 LMNA LONRF1 LOXL2 LOXL4 LRP10 LRRC10 LRRC2 LRRC38 LRRC49 LRRC59 LRRC8A LRWD1 LTBP3 LUM LYAR LYPLA2 MAF1 MAFF MAFG MAFK MANF MAP1LC3A MAPKAPK2 MAPKAPK5 MARCHF3 MARVELD1 MASP1 MAZ MBNL2 MCAM MCRIP1 MCRS1 MDFIC MDP1 MED10 MED8 MEF2C METAP1 MFN2 MGAT2 MICA MICAL2 MID1 MIIP MKKS MLLT11 MOSPD1 MSANTD3 MSN MT1E MT2A MTHFD1L MTURN MTUS1 MVD MVP MXRA7 MYH7 MYH9 MYL12A MYL12B MYL6 MYO1B MYOZ2 NANS NBEAL1 NCS1 NDUFAF2 NECAB3 NEK7 NENF NEXN NFIL3 NLRP1 NOD1 NOTCH2 NT5C2 NT5C3B NUAK1 NUDT4 ODC1 ORAI2 P3H2 PARP12 PARVA PCBP4 PCGF5 PCSK7 PDIA4 PDK2 PDLIM3 PHC2 PHF1 PHF19 PHF5A PHGDH PHLDA1 PHYHD1 PICALM PIK3CA PIK3IP1 PIM1 PIM3 PIP4K2A PITPNB PKIG PLA2G15 PLCL1 PLEKHA4 PLEKHO1 PLIN2 PLOD3 PLP2 PLSCR1 PLXNB2 POLD4 POPDC2 POU2F2 PPP1R11 PPP1R12C PPP1R15A PPP1R18 PPP2R5B PRADC1 PRKAA2 PRRG3 PRSS23 PSEN2 PSMC3 PSMD9 PSMF1 PTGDS PTH1R PTP4A2 PTPN18 PTPRE PTS PVR PXDC1 PYCR1 PYGB PYGL RAB34 RAB5C RAB8A RAI14 RALB RAMP1 RANGAP1 RAP2A RARS2 RASGRP2 RASL11B RASSF1 RASSF5 RCAN1 RDH10 RFC2 RFTN1 RHOBTB2 RHOD RIC3 RIC8A RITA1 RNF103 RPL17 RPL22L1 RPS17 RRAD RSU1 S100A10 S100A11 S100A13 S100A16 S100A6 SAE1 SAMD4A SBDS SBNO2 SCMH1 SCN1B SDF2L1 SEC11C SEC61A1 SERP2 SERTAD1 SFT2D2 SGCB SGIP1 SH3BGRL3 SH3D19 SH3GLB1 SH3GLB2 SHARPIN SHC2 SHMT2 SIAH2 SIGMAR1 SIK2 SLC25A39 SLC30A5 SLC35B1 SLC38A2 SLC39A1 SLC39A13 SLC39A6 SLC3A2 SLC52A2 SLC5A3 SLC9D1 SLIT3 SMARCD3 SMCO4 SMG5 SMPX SMS SNX12 SNX7 SORBS2 SOX4 SPATS2L SPOCK1 SPRY4 SPTB SQLE SRM STARD3NL STING1 STK40 STOM STRADB STRAP SUMF2 SV2C SYDE1 SYNE1 SYNJ2 SYNM SYNPO2L TAGLN TAGLN2 TAX1BP3 TBCB TCTA TEAD4 TFPI2 TGFB1 TGFB1I1 TGFB2 TGIF1 THBS1 TIAM2 TIMP1 TIMP3 TINF2 TLNRD1 TMBIM1 TMEM109 TMEM176B TMEM185A TMEM234 TMEM43 TMEM47 TMEM98 TMEM9B TMSB4X TNFRSF12A TNFRSF19 TNFRSF1A TNFRSF21 TNK2 TOX TP53I11 TP53I3 TRIB1 TRIM47 TRIM8 TRIM9 TRIP6 TRNP1 TRPC4AP TSG101 TSPAN13 TSPAN17 TUBA1A TUBA1B TUBA1C TUBA4A TUBB TUBB2A TUBB4B TUBB6 TUBG1 TULP3 TYRO3 UBE2A UBL4A UCHL1 UCHL3 UGP2 UPP1 URM1 USB1 USP18 VAMP5 VAMP8 VARS1 VASH1 VASP VPS4A VWA1 VWC2 WDR1 WDR13 WDR45 WDTC1 WEE1 WIPI1 WTIP YBX3 YPEL3 YWHAQ ZDHHC2 ZNF219 ZNG1B ZPR1

Column: mmc9.xlsx-hvCTS_or_hvCOC-Unnamed_1
Caption: hvCOC than in CS and hvCAS, and positively correlated with the trajectory (Figure 7D, **Table S11**)  Table S11. Positively and negatively correlated genes in the CytoTRACE analysis of hiPSC-CMs, related to Figure 7
Genes (219): AARS1 ABCF2 ACTN3 ADM2 AFDN ALDOA ALG2 ALG5 AMT ARG2 ASNS ATG9A ATP5F1A ATP5F1B ATP5F1C ATP5F1D ATP5F1E ATP5IF1 ATP5MC1 ATP5MC2 ATP5MC3 ATP5ME ATP5MF ATP5MG ATP5MJ ATP5MK ATP5PB ATP5PD ATP5PF ATP5PO BABAM2 BCHE BEX2 BEX3 BUD23 CAMTA2 CAVIN1 CAVIN3 CCDC163 CCDC32 CCDC9B CDH15 CHN2 CIBAR1 CLN3 COL21A1 COP1 COPS9 COQ8A COQ8B COXFA4L2 CRIP3 CYREN DDIT4 DEPP1 DERL3 DMAC1 DMAC2 DNAJB9 ECE2 ECPAS EGLN2 EGLN3 ELOA ELOB ELOC EPOP ERBIN ERP44 ETFRF1 FBH1 FBXO40 FDX2 FICD FSD2 GATD1 GATD3 GFPT1 GMPPB GPR146 GPX1 GUCY1A1 GUCY1A2 HDHD5 HERPUD1 HEY2 HID1 HIKESHI HILPDA HM13 HNRNPU HPF1 HSF4 HSPA13 HSPA5 HYOU1 IGF2 INHBE INSIG2 INTS11 KHDC4 KISS1R KIZ KLHDC7B KLHL24 LAMP3 LHFPL6 LNPK MACO1 MANF MCRIP1 MCRIP2 MEI1 MESD METTL26 MIA2 MINDY2 MINDY3 MMP24OS MRM3 MRNIP MTLN MTREX NAXE NBDY NDUFAF8 NECTIN1 NECTIN2 NINJ2 NIPSNAP2 NOP53 NSD3 NUCB2 NXPH4 ODR4 OGA P4HA2 PACRG PAIP2B PAXX PCK2 PDE4C PDIA4 PHGDH PIP4P1 PIP4P2 PLCXD3 PLPBP POLR2J3 PPP1R3A PPP1R3C PRR4 PTPA PYCR1 RAB5IF RACK1 RAD50 RAMAC RETREG1 RETREG2 REX1BD RNF187 RTF2 RTL8A RTL8B RTL8C RTRAF RXYLT1 SAMTOR SCO2 SEC11C SELENOF SELENOH SELENOK SELENOM SELENOP SELENOS SELENOT SELENOW SERPINI1 SESN2 SH3BGR SHLD2 SHMT2 SINHCAF SLC22A31 SLC2A1 SLC33A1 SLC3A2 SMIM26 SMIM29 SMIM30 SPART SPCS2 STC2 STMP1 STN1 STXBP6 TCEAL9 TENT5A TIMM29 TMEM250 TMEM45A TOGARAM1 TOMM70 TRIB3 TRIR TUG1 TUT4 TXNIP UFD1 UTP11 VSIR WARS1 WASHC1 WASHC3 WASHC4 ZC3H11A ZNRF3
